Paper: PMC13695014
Source: Rummagene, which extracts columns of genes from supplementary tables. Genes are given as human symbols even where the study used another organism, and not in the table's order.

Column: EM-67-0-s002.xlsx-Table_S1-Unnamed_9
Genes (70): TET2, CYLD, SMARCA4, FUBP1, JAK3, FLT3, AR, MET, FGFR3, RUNX1, VHL, JAK1, ERBB2, SETD2, PHF6, PDGFRA, AXIN1, BAP1, KDM5C, GATA3, AKT1, DAXX, NF2, TSC1, APC, PTCH1, SMAD2, WT1, NOTCH2, MPL, HRAS, IDH2, BRCA1, HNF1A, GNAQ, MSH2, SMARCB1, CDH1, ARID2, BRCA2, NF1, FOXL2, CRLF2, CBL, ATRX, TP53, CSF1R, ATM, MAP3K1, KIT, ARID1B, ARID1A, CREBBP, EZH2, NOTCH1, EP300, SETBP1, CIC, TSHR, MED12, MEN1, RB1, ALK, CASP8, KDM6A, ABL1, SOCS1, SOX9, PIK3CA, FGFR2
